Paper: PMC5099483
Gene lists read by software from the paper's tables and supplementary files (Rummagene). Names were converted to human gene symbols, whatever the organism studied; row order is not kept.

Column: BMRI2016-8163098.nxml--Conditions
Caption: different experimental conditions with different combinations of visual, tactile, and auditory stimulation were designed (**Table 1**)  The eight experimental conditionsC1C2C3C4C5C6C7C8
Genes (6): C2, C3, C4A, C5, C6, C7
